Gene lists read by software from the paper's tables and supplementary files (Rummagene). Names were converted to human gene symbols, whatever the organism studied; row order is not kept.

Genes (2133): SLITRK4, PLXNA1, CAMK2D, P3H1, LILRB1, TYRO3, KRT5, SH3BGRL, MIA3, PPP2R1A, DDR1, RFNG, KERA, PCDH10, SEZ6, HBD, ANPEP, DAG1, CUTA, JUP, COL4A1, PRRG1, SQSTM1, VCL, DPM3, SEC62, PODN, DGCR2, CD33, CFI, SPOCK2, ELN, TIMP2, NRP1, HIBADH, PRRT1, CEND1, MDGA2, PLAUR, ESAM, LAMA5, DSCAML1, AJAP1, AZGP1, TNFRSF8, CNTN1, CLDND1, NAPB, HBB, FSTL4, CDH10, RAP2A, BGN, PON1, IL6R, DNAJC5, SPON1, AHCY, DIPK2B, LCN2, PCOLCE, DSC3, VSIG4, ITIH5, SLITRK5, HPR, SYT2, ADIRF, ANXA5, ESD, EFCAB14, VIT, LRIG1, MAN2A1, ME1, PCSK5, SEMA6C, PCDHGA3, CNTFR, LAYN, PLOD2, PKDCC, PSMB7, CHMP2A, NLGN2, PCDHB4, SVIP, BACE1, ITIH4, CADM3, PTPRB, SNX12, PBXIP1, MANBA, ADAMTS3, CALR, PRRT2, EVI2A, ABAT, CHST8, PCSK9, CD59, CNTN2, BPNT2, APLP2, GPR37, HSP90AB1, ITM2C, DSC2, CMIP, PF4V1, PXDN, OLFM1, TXNRD1, CAMK2B, HDHD2, PTPRT, STAB1, EDIL3, CLSTN3, PRRT3, PCDH8, HS6ST3, TTN, VWC2L, LILRA3, RAB4B, KRTAP13-1, RTN4, GAS1, CSF1R, ITGB4, FAM3C, S100A11, UCHL1, CA4, NXPH1, QPCT, EGFL6, PITHD1, ANGPTL2, TNFRSF19, FLRT1, TGFBR3, CAST, COL23A1, CD14, CCL14, IDH1, CD84, ANTXR1, TMEM132D, CRABP1, STMN3, IGF2R, LMAN1, ABHD14B, MAN1A1, KREMEN1, CACNA2D2, SCG5, P4HB, NECTIN3, EPHA10, HLA-B, BSG, LOC102724023, CCN2, FBLN7, LRRN1, HAGH, LSP1, WSCD1, UNC5C, SEZ6L, ADAMTSL1, CDHR5, RCN1, CRK, HPRT1, CXCL12, ACP2, RPS5, DDAH2, IGFBP7, ATP1A2, DNAJA1, MGAT3, FZD4, PCDHAC2, SRGN, SERPINA3, TGM2, VGF, CTRB1, EGFLAM, TRH, MMP16, APOC3, DLG4, GLG1, AVP, STMN2, ALB, SLC25A4, MCAM, ENPP4, CHSY3, GALNT1, LILRB4, PCDHGB6, UQCC3, RELT, SEMA6B, TENM2, TRIM2, TMEM130, NDST4, HK1, SORT1, CANT1, NME3, NPPC, NEFL, RNF11, NSF, S100B, SHH, AK1, SPTA1, STX12, SCG2, CYTL1, H2AC20, HAMP, GSTO1, NEGR1, CCL18, MEGF8, VCAN, PTPRF, SCRN1, SOD3, ST6GAL1, PVALB, PCSK2, MAT2B, CLEC3B, KRT9, MSTN, PLG, CSRP1, ELFN2, NCAM2, RNASE6, CELSR2, STX7, HRG, WARS1, PFN1, LY75, DCD, BMP6, ADAMTS2, LOXL1, NTRK3, FZD3, LRIG2, B4GALT1, H1-3, ARPC3, NOTCH3, QPCTL, CACNA2D3, PPBP, KRT14, YWHAB, GPC5, HSP90B1, ARF3, LBP, LAMP1, CYB5R3, C1QL1, NRGN, SERPIND1, BLMH, ALDOA, TPM2, GSTM3, PLXNC1, ASAH1, ITGB1, C1orf56, CDH11, ADAMTS1, POSTN, PLOD1, HFE, AIF1, MEGF6, GOT1, COL1A2, GAPDH, CDH23, CFL1, THY1, DSTN, ENG, MAP4, TWF2, LY86, DSCAM, NQO2, ADPGK, GBA1, MOXD1, ST8SIA5, VWC2, PCDHGC3, APOC4, PXYLP1, CDH5, GNAI1, KCNE5, PLTP, DPEP2, KRT32, AKR1A1, KRT23, GLUD1, UQCC4, CLEC11A, SLC38A10, EBI3, EXT2, ADGRG1, PTK7, FBLN1, APOC2, B4GALT2, NOTCH2, DENR, F11, NAXE, CHST10, SEZ6L2, ABCA8, RNASE1, MAN2B2, MAP2K1, NEFM, PROC, KNG1, PILRA, IRX5, MASP1, PSMD10, F13A1, CNTNAP4, CCN3, LGI1, PTPRS, NIF3L1, PRKCSH, PTGDS, BCAN, CLEC7A, MRC1, PENK, CORO1B, SULF2, PDYN, CBLN1, HEPH, FABP7, ST8SIA3, GALNT18, F5, IFNAR1, IGFALS, ACAA1, LIFR, CASP14, ADGRL2, PKM, ADAMTS8, CUEDC2, AHRR, TKT, ICAM2, HEXA, MPI, STC2, LXN, C1QA, TM9SF2, NELL2, SUGT1, POFUT1, JAM3, METTL21A, PPP1R7, GPR37L1, EHBP1L1, SIL1, SUSD2, GFRA1, GRIA4, DDRGK1, IGFBP6, VSTM2A, HP, MGAT2, PRDX1, C11orf87, HEXB, SH3BGRL2, DSG2, PEDS1-UBE2V1, PGRMC1, TNN, NECAP1, PNOC, ABCA2, ITGA7, CNPY4, LRP2, OMG, HS6ST1, TMED9, PRELP, UGP2, SELENOP, CLSTN1, NID1, ATP2B2, ATP1A1, C8A, MASP2, COL5A3, HSPA1B, MMP24OS, EXTL2, SEMA5A, SEMA7A, PDGFRB, SLITRK2, LRRC17, PPP3CA, GDF10, STX1A, ATP6V1E1, TXNDC5, EMC10, KRT1, MMRN2, CTSC, CD5L, TAFA2, PRND, CRISPLD1, ANXA2, PKD1, HSPA5, FNDC1, CTSS, ATRNL1, CNTNAP2, WBP2, B4GALNT1, CHRDL1, EEF1G, SLIT2, GALNT10, AARS1, VSTM2L, PCDHB10, PCDH12, MATN3, EPHB1, TMX3, ITLN1, HEG1, SGCE, ATP6AP2, TBCA, GPLD1, NSG1, SERPINA7, CAB39, YWHAG, ENSA, CSMD2, NCAN, GGH, FAT2, APOL1, LDLR, SELENBP1, ST6GALNAC1, CD38, SNCA, ACVR1B, UBE2L3, MANSC1, EPHB4, CTHRC1, EDNRB, SLITRK1, SLC1A2, GPC6, CTSB, PECAM1, SMPD1, MFAP4, NPPB, FREM1, PEPD, BRINP1, SNED1, PTHLH, ICAM1, GC, CDH18, UBE2V2, ECM1, EFEMP1, SIRPB1, DSP, OSCAR, NID2, OLFML1, HEBP1, GFRA3, PLXNA3, SPP2, ENO2, CD177, HAPLN2, PCDH9, MANF, ENDOD1, DBI, VSNL1, CRLF1, GRN, GAP43, AGRN, C1GALT1, EXTL3, C1R, KIAA0319L, CNTN4, SCN2B, CNTNAP5, ROR1, CPN1, SFRP1, APOB, SPOCK1, TXNDC17, ALDH9A1, ATOX1, NXPH2, PCDH19, WNT6, PROS1, PPT2, CSPG4, SEMA3E, LGI3, SORCS3, TSKU, CHST15, BSCL2, CYCS, DYNC1I2, PRSS27, IGDCC4, TAC3, GSTM2, COL4A2, FAM171A1, CCL15, GFAP, OLFML3, PLXNB1, ACTG2, GNPDA2, SPINK5, HSP90AA1, LMNB1, ARHGAP1, MXRA8, PCSK1N, LRTM2, PCDHB16, CD163, LRRC4B, FN1, SDF4, LAMC1, ACYP1, ECRG4, BKGD, OXR1, IL27RA, DNASE1, GSN, CLUL1, CFHR2, CLSTN2, GALNT16, ATP5F1A, AFM, DNASE2, RGMB, CCL19, FSTL3, HSPE1, SEMA4D, LCAT, GORASP2, LETM1, TCN2, NPTX2, PSMB1, SPESP1, F10, GRB2, NTRK2, ST6GALNAC5, CD44, PCDHA4, DIPK1C, ST6GAL2, ASL, TMED7-TICAM2, BMPR2, SLC12A2, PSMA7, CXADR, SMOC1, TPM1, ECM2, IST1, IGFBP5, SERPINH1, KLK11, CFP, QSOX1, GNS, KLK10, NETO1, CNDP2, GANAB, EPHA2, MARCKS, FLNC, SPRING1, PACSIN1, AKAP12, CAPN1, B3GALNT1, SDK2, CD109, HEBP2, RTTN, CX3CL1, SIGLEC9, CSPG5, CA10, LUM, POMGNT1, CPXM2, RPLP2, PRDX6, GLOD4, HBA1, ADAMTSL2, PLD3, ARHGDIA, GDF15, ZNF511-PRAP1, MAN1C1, RARRES2, RAD23B, TMEM9, XXYLT1, PDIA4, SERPINF1, MMP2, FCN3, CPB1, SEMA6A, NDRG2, SLIT1, A1BG, TOM1L2, RCN2, HNRNPA2B1, PRNP, LOXL3, NEDD8, GOT2, LTA4H, C1RL, CHI3L1, PTGES3, TBCB, SIGLEC14, BIN1, USP14, FAM20C, DCC, PIANP, CHPF, MELTF, CDH4, NDST1, DHH, CBLN3, COL1A1, FKBP2, ZP2, BAMBI, PAMR1, ZNF605, LINGO3, SVEP1, NRP2, TOMM22, VWF, CAT, ITGB2, LY96, NMB, CLU, CTSH, GM2A, PEAR1, POMC, IL1RAPL1, HAPLN4, MBL2, FUT1, DNER, GP1BA, FAM174A, RAB4A, MXRA7, DDB1, LGALS1, DCN, DNAJB11, CHST14, SEL1L, B3GNT8, SCAMP1, CALB2, BTD, METRNL, MAP1LC3A, REG1B, LEAP2, CD46, TIMP1, PRG4, LGALS3, YWHAZ, ORM2, FCGR3A, PCMT1, PCDH7, QSOX2, AHSG, NECTIN1, EXTL1, SCUBE3, ADM, NRXN2, VAPA, MGAT1, RPL7, APOF, CADM2, JAG2, INAFM2, CPB2, B3GNT9, CD74, ERBB3, MMP14, PODXL, RBP1, NPTXR, TNFSF8, DMKN, ADAM10, AGT, NRXN3, HSPB1, TREM2, FKBP1A, RAB5B, PSMA3, CHST1, CRB2, CCDC80, CNDP1, GALNT15, SIAE, KLK7, SMPDL3A, NPTX1, DYNLL2, SBSN, HYI, FUCA2, ACTB, COL15A1, DISP3, GSTP1, PCDHGC4, CALD1, SYT11, FAT3, MST1, LRRC4, PI16, TALDO1, CBR1, CPM, HAPLN1, FAP, DKK3, PCDHGC5, UBA1, ADCYAP1, FGL2, MAPT, PAM, PSMB6, PLXNA4, CSF1, TGFBR1, FAM234B, CHST6, ITGAV, CD82, ST13, NUDT5, LIPA, LPA, SLC8A2, ARSA, ADIPOQ, LY6H, NLGN1, CADM1, INA, CRIM1, HSPA2, APP, DCHS1, FTH1, PCYOX1, CAND1, TAC1, APOE, RNASE2, MAPK1, MET, NAPA, SCGB1A1, PDXP, GALNT5, TUBA1B, RAB2A, SGIP1, SDC1, SHISA4, CDH13, CZIB, VAMP2, COLEC12, NXPH3, GALNT7, PDGFRA, STAB2, MYCBP2, PCDHGA4, PLBD2, CD8A, LAMTOR3, AMPH, UST, ADAM23, ACO1, FGFR1, NAGA, APLP1, COL11A1, PRDX5, MEGF10, ATP1A3, TPST1, TNXB, NCSTN, PIK3IP1, MCFD2, S100A1, ATIC, BLVRA, ADGRB2, CD320, EIF2S2, DPP10, CNTNAP3, FETUB, KRT2, CCN5, IGFBP4, TLL1, CHRDL2, FMOD, S100A6, SLC4A4, ACP1, RCSD1, RNF13, FCGRT, C6, YWHAE, ADH5, FABP4, ANK1, ASAH2, CNTN5, SERPINE1, PPIA, CLTC, ENPP2, POFUT4, CRTAC1, TPM4, MAP1B, C1orf21, LTF, STX1B, CAP2, GLUL, NPDC1, MDH1, CGREF1, TTR, C2, GSTM5, PSAT1, RBP3, TF, H2BC21, GALNT11, F2, PLD4, ESM1, MFRP, PTN, GNPTG, MRC2, FGG, BAX, PCDH18, SHBG, PRSS23, B4GALT3, SYNJ2BP-COX16, PLA1A, TXN, VCP, KRT17, PLXND1, PPP1R1B, TPD52L2, EPDR1, LZIC, ACTR1B, ADAM28, FGB, UBL7, DNAJC3, ADAM9, PDCD5, KIAA1549L, LCP1, PHB1, COL18A1, ITFG1, ACTN4, LPL, RETREG2, C1QB, EFNB2, ACVR1, PRKAR1B, GNAI3, ANGPTL7, MSLN, FDPS, IMMT, BTN2A2, KRT10, CASQ2, MOB1B, SDC4, GPR158, PSMB4, PNP, CAMK2A, LAMP2, PPM1L, PLXDC1, GNB1, SPOCK3, DPP3, GGCT, PIGR, FAM241B, DDAH1, ST3GAL6, DEFA1, COTL1, PSMA1, TAFA5, NTNG1, TWSG1, C1QTNF4, TPM3, LRP4, SHISA7, ASGR2, VAT1, HBG1, FLRT3, FURIN, HLA-A, PLXDC2, SERPINA5, SEMA6D, CDH1, PHB2, LINGO1, TGOLN2, PLXNA2, OS9, NAXD, SF3A1, UBQLN2, SERPINI1, INHBC, COL5A2, CLTB, CKB, TGFB2, ADAM15, THBS4, LAMA3, LDHA, EFNA1, MGRN1, PEBP1, RECK, EFHD2, CANX, BLVRB, THSD7A, HSPA4, RAB11A, TAGLN2, NAGLU, NRXN1, APMAP, VDAC2, RAD23A, MYH9, PFN2, SCN1B, DBH, ISLR, MAPRE1, PTPRR, CNPY3, GNRH1, PSMA5, LFNG, FREM2, ATRN, FCGBP, DLK2, SNCG, ADAMTS4, CHST7, SEMA4F, WDR1, PGLYRP1, CYP21A2, ADGRG6, IGFBPL1, DBNL, LRRTM2, LGALS7, PMCH, EZR, LRFN1, CSTB, ABI3BP, NUCB1, EIF5AL1, HLA-E, FBLN5, HNRNPK, VWA1, ENTPD4, SERPINB1, SAA1, PDGFC, GRIA1, PODXL2, SLC39A12, GNAI2, C1QTNF1, PSMB5, TMEM132B, NNT, PPP3R1, PCDHA6, MAN2A2, EGFL8, NDRG3, MYDGF, FKRP, HINT1, KIT, DRAXIN, GALNT4, ACAN, PTPRC, GCNT2, NIT2, EMILIN1, NELL1, TMEM59L, NOTCH2NLC, DNASE1L1, JMJD8, SLC4A10, AEBP1, GOLIM4, VAT1L, SDC2, GPX3, PROZ, EPCIP, TGFBI, CRELD1, CYRIB, FABP3, CTR9, TAFA1, CTSZ, BRWD1, ATP1B2, MOG, OLFM2, SERPINE2, EPHA7, GFRA2, TMED4, CPLX2, C9, TFPI, GPNMB, CALY, CADM4, LUZP2, THBS2, ENPP5, NRCAM, WFIKKN2, PLXNB3, COL28A1, FSTL5, RNASET2, VIP, ALDOC, FIBIN, H6PD, LNPEP, FRZB, VTN, UBE2D3, JAG1, SYNE1, OTUB1, NOMO2, CILP, LHPP, PCBP1, RPN1, COL14A1, TMEM165, XPNPEP1, KRT78, ERAP2, CPPED1, PRSS3, C11orf96, MYRF, RPN2, MT3, FTL, EIF4B, NCR3LG1, HCRT, EMC1, PCSK1, CRIPTO3, ALCAM, SHISA6, BST1, GRID2, C1S, IL10RB, TPBG, AP2A2, FAM171B, GALNT17, SORCS2, ATP6AP1, PCP4, CA2, REG1A, LRRC4C, LAMP5, PON2, OLFML2A, CD200, BPNT1, LDHB, PVR, SPRN, ASTN1, MPZ, GDI2, APOA4, MILR1, RELN, PCDH20, RNH1, AGA, OGN, NICOL1, CRISP3, RAB14, EIF6, AMY2A, LTBP1, QDPR, SLC39A6, SUMF2, PSME1, ANGPTL4, PALM, APCS, VCAM1, AAMDC, THSD4, HEPACAM, LAMC3, COLEC10, ADA2, SEMA3A, PDGFB, MMP17, GUCA2A, LAMB1, PRSS2, GGT5, PREP, TMEM59, NUCB2, PAPPA2, CRYM, ADAM22, HAVCR2, CPVL, FAT1, ADISSP, SEMA4G, JAML, TAGLN3, LYNX1, HSPA6, NDRG1, NUDC, CLIC6, CPD, EPHB3, COMP, C4BPA, ST8SIA4, MT1A, FAM20B, LRP8, SERPING1, SLC4A1, ADGRL3, PTPRD, GKN1, F12, NTS, ARSG, DPYSL2, MAG, PDIA6, ITM2A, ECE1, TMPRSS5, PCDHB15, DCLK1, CSF2RA, HLA-DPA1, DDR2, PLIN3, SERPINB9, CPQ, CAPZB, INHBA, WFDC1, GMFB, CPE, OSMR, VSTM2B, YWHAQ, S100A13, SLC9A1, TNFRSF1A, NCAM1, TMED3, NENF, CNR1, PTPRJ, AKR1B1, LTBP3, CST1, CRHBP, THBS1, NPC1, FAM3B, MAN2B1, PLA2G7, CHID1, B4GALT6, CHST12, MMRN1, CFHR3, ITGBL1, SLC39A10, COL21A1, MMP24, BPGM, TPP1, CD302, SST, XYLT2, COL16A1, TLN1, COL12A1, MAT2A, ADCYAP1R1, C4A, MXRA5, FGA, SEMA4A, CRELD2, SGSH, FAM3A, COA3, CA12, TNFRSF11B, B3GAT3, TPPP3, OSTM1, EPHA3, SSC5D, B3GNT2, IFNAR2, CKMT1A, IL1RAP, SMPDL3B, ATP1B1, CD9, ALAD, MDK, HHIPL1, LEPR, PAK1, THADA, EPHA4, VEGFC, NSFL1C, GDA, SCARF1, HLA-C, RNASE4, ANXA1, SCN4B, RAN, EGFR, EEF2, PGM1, AP2A1, ISLR2, SCN2A, MIF, EMILIN2, CHI3L2, GSS, MYG1, METRN, GPIHBP1, CELSR3, F7, ARSB, CP, EFNA5, RAP1B, PSMA4, EPB41L2, ADAMTS13, CAPS, RTN1, MMP15, LTBP2, F9, IGFBP2, FUCA1, CNP, CTSL, SERPINA4, NRN1L, C1QC, GLIPR2, CD99L2, LILRA2, NETO2, APOD, SUMF1, HLA-DRB1, IDUA, LRP11, HGFAC, FAIM2, MEGF9, MANEAL, CRYAB, NDRG4, GAL3ST3, C3, CPZ, NCALD, SPINK1, CACNA2D1, ACYP2, CST6, NUTF2, PZP, SRPX, RNF112, MAP2, CPA4, KRT74, HTRA1, TMEM25, ITIH1, CAP1, CCL21, GAL, NPEPPS, FCN2, FRRS1L, NFASC, CBLN4, FZD1, IZUMO4, C1GALT1C1, DTD1, SCUBE1, GPC1, ASPH, CHGB, BOC, PYCARD, ACTR1A, LRRTM1, CD99, ARMH4, PCSK6, GALNT13, DSC1, ASPRV1, CACHD1, YME1L1, ADAM17, RMDN3, PLA2G15, TMEM132C, FGFR2, MARCO, TNFRSF14, TPI1, GXYLT1, YIPF3, ADGRA2, TCTN3, TOR1B, AP2B1, NRN1, PLXNB2, EXT1, SPARC, WIF1, ITGAM, ABHD14A, SARAF, LAP3, ERMN, GLTP, ITM2B, CEMIP, CD55, LRPAP1, BMP8B, IL18BP, IGSF21, PTPRN2, ADAM11, FSCN1, FLNA, FIS1, BCAM, LSR, PCDH1, IGLL5, LPP, GLDN, SCRG1, GALM, CDH15, F3, SLITRK3, TRIL, AMBP, LYPD1, PDGFRL, FJX1, TNFRSF21, LINGO2, MFGE8, PPP1R14A, C1QTNF5, GNA12, KLK6, CNTN6, GALNT3, PTPRN, NPC2, B4GAT1, CFL2, ACTN1, CHRD, PCDHGA12, PGAM1, CXCL16, SDCBP, RAB6B, CRP, FOLR1, TNC, PRCP, CD248, FHL1, EFEMP2, PLA2R1, CTSF, OMD, STX8, EEF1A1, DZIP3, VLDLR, TNFRSF1B, SLITRK6, APOC1, CASTOR2, ICOSLG, SCG3, SHISA5, SEMA4B, TIE1, PAPLN, AMIGO2, TGFB1, CDH7, LGMN, NT5E, PTPRG, NBL1, NRSN2, RTBDN, GLRX, ENO1, TMEM132A, ASTN2, MINPP1, SLC22A17, COL6A1, FIBCD1, NXPH4, CORO1A, REXO2, PTPA, SOD2, PLAT, TMEM132E, SBSPON, IL6ST, CNTN3, PLBD1, SFRP2, FKBP4, MAN1B1, MGAT5, SNAP25, PGD, KRT6A, UNC5B, SPARCL1, MYH11, SEMA4C, FGFBP2, GLA, HMCN1, CDH3, ULBP2, ACHE, SKP1, SDK1, GINM1, STAU1, AHNAK, CHAD, MARCKSL1, ENOPH1, IMPA1, CFHR4, HSPG2, FRAS1, EIF4G3, LMAN2, OPCML, TENM1, NLGN3, PTPRM, DNM1, AIFM1, ZNF648, CLMP, SORCS1, SEMA3F, PCDHGB4, F13B, UNC5A, KRT77, EPHB6, DPT, MTSS2, WFDC2, PTMA, ERLEC1, FCGR2A, IMPG2, CYBA, CXCL10, CD58, MGP, CPXM1, LTBP4, RRBP1, PCDH17, TOR1AIP1, LYPD6B, IGF2, MIA, CBLN2, NRG3, MDH2, ZFPL1, GLB1L, FBLN2, TNFRSF6B, CDC42, SELENOF, SERPINB6, STIP1, HABP2, ABRACL, CAMK2G, COL5A1, LRP1B, RBBP9, GGT7, GNPDA1, GAS6, GREM1, CALM3, DLD, JCHAIN, PRKCG, CPN2, APOA2, PDGFD, NAP1L1, SYN1, HSPA8, HPX, CALCA, AOC3, CCK, S1PR1, CA14, COL6A3, GALNS, FBN2, SPP1, FABP1, APOM, HACD3, PTPRU, LYVE1, NECTIN2, CTSA, IGSF1, MYOC, CA11, MYL6, CAPZA1, C4BPB, SERPINA6, LRP1, CTBS, LILRB5, EMILIN3, CFH, DDT, CCDC126, EFNB1, CD81, USP5, SCPEP1, CTSO, TXN2, MDGA1, ART3, PGLYRP2, SELENOM, SYT1, RTN4R, HCN1, SLC12A5, EIF2AK3, MTPN, SLIT3, ROBO1, GAA, ARHGDIB, PDCD6IP, ADAMTSL4, TKFC, PCDHGA9, PKLR, HLA-DRA, FITM1, FZD7, VASN, PTPRK, GRIA2, GSR, PROCR, NME1, TPD52, CPLX1, TNFSF12-TNFSF13, IFNGR1, NHERF1, PEA15, OAF, TMSB4X, ADH1B, CDH6, FAM177A1, COCH, SOD1, IGFBP3, CFHR5, GRIA3, FXYD1, TFG, JAM2, KLKB1, AMY2B, PRDX3, TM9SF3, UBE2K, PLS3, NEO1, FAM20A, HYOU1, CDH19, FAH, LAMB2, KIAA0319, QNG1, BMP1, ROBO2, FBN1, GOLM2, NPTN, SLPI, CPAMD8, PLOD3, TAGLN, MYL9, GLB1, MLEC, CFHR1, SLC6A1, C5, TINAGL1, SHISA9, PPT1, C8B, ITIH3, LSAMP, CHGA, SFTPD, OLFML2B, POFUT2, SPINT1, RAB1A, LGALS3BP, ALDH1A1, SELL, SNCB, TNFSF13B, RTN4RL2, SIRPA, S100A4, CCER2, RPS27A, PEBP4, H3-3A, GALNT6, ATF6B, FZD8, RNF167, CLIC1, ACVR2A, CDH9, PLPPR4, LRG1, MATN2, CARTPT, IGLON5, SCAP, MRPL33, FSTL1, FGFR3, PARK7, AXL, DYNLRB1, PDGFA, FCGR3B, ERBB4, MAN1A2, ENTPD6, GLO1, ROBO4, CALB1, ANGPTL1, RIDA, MSN, BASP1, STC1, RGMA, CDH8, ORM1, PSAP, TNFSF12, GAL3ST4, SEMA3B, SERPINA10, CALU, TNFRSF12A, TIMP4, ADGRL1, FLRT2, AQP4, PRDX2, GLCE, GPI, DCBLD2, ERP44, IDS, TDRD7, LRFN5, GDF11, WNT4, HSPA13, DSG1, SH3BGRL3, LRFN2, TNR, WSCD2, MESD, GJA1, FXYD6, SECTM1, FUT8, IGSF8, SUSD5, FLT3, PGLS, XYLT1, SUMO2, RBP4, SCUBE2, PTPRZ1, RGN, FKBP9, L1CAM, DPP7, UFD1, C5orf15, CHST3, THBS3, PON3, LAMA2, CD93, COL3A1, SLC5A5, CFD, EDA2R, BCHE, PGK1, KCNQ2, AP1B1, TMEFF2, CHIT1, VAMP1, PITPNA, LAMTOR5, CLN5, GRP, SLC25A11, CDC50A, EDN3, ISM1, PRKAR1A, EPHA5, MMP28, DNAJB1, LAIR1, C4B, NPNT, KCNK1, ADGRB3, ICAM5, VWA7, SEMA3D, PCSK7, GNAS, OBP2B, GALC, SLC3A2, FOLR2, ADAMDEC1, DNAJC10, CAPZA2, TRIM3, SAA2-SAA4, LDHAL6B, CDH22, ADAMTSL3, ABHD14A-ACY1, UBL3, ITIH2, NPY, CRYZ, SEMA3G, ADGRB1, C8G, PCDHGA5, SERPINA1, MAMDC2, CETP, ANG, UBE2NL, CDH2, LEFTY2, KCTD12, PPIC, MBP, UGGT1, TENM3, NGFR, GPC4, KITLG, GDI1, RDX, ARL8B, SERPINF2, KDR, RTN4RL1, CD47, CCDC134, EFNB3, LAMA4, MFAP5, PDIA3, TRHDE, OBP2A, TUBB, GASK1B, CA3, PRSS35, PPIB, TIMP3, MANEA, COL6A2, NLGN4X, CHL1, ACE, NOTCH1, TUBB4B, SPINT2, IFI30, HLA-G, GASK1A, KRT16, MERTK, DPP6, EMC7, DNAJB2, CHADL, BDNF, B4GALNT4, GNG12, OXT, CLIC4, UNC5D, LDLRAD3, STMN1, COLEC11, PLEKHB1, TFRC, IGF1, ADO, VMO1, EPHA6, HCN2, GOLM1, CTSD, C7, FLG2, GPR180, DLST, LASP1, VIM, EPHB2, SCN3B, IGLL1, PPP5C, C16orf89, YWHAH, FABP5, SLC25A6, ERAP1, LOX, A4GALT, CEL, CAPG, TENM4, UFM1, ENPP6, NTM, SEMA3C, VNN1, MT2A, HYAL1, MYLK, H4C1, SPON2, APOH, SYT3, A2M, ASRGL1, C1QL3, GALNT2, SFRP4, PAFAH1B3, CST3, TUBB3, CDH20, APOA1, SORL1, GABARAPL2, ST3GAL1, NEU1, PSMA6, GABARAPL1, MT1E, TOLLIP
Column: 12014_2024_9507_MOESM2_ESM.xlsx-Batch1-Gene_Symbol

Paper: PMC11437921 (part 1 of 14)
